Source: Rummagene, which extracts columns of genes from supplementary tables. Genes are given as human symbols even where the study used another organism, and not in the table's order.

Genes (5): ABCB1, APOL1, CAV1, SHROOM3, UMOD
Column: fimmu-13-822353.nxml--Gene
Caption: or in proteins involved in drug metabolism pathways (61–63). These variants are summarized in **Table 2**  Recipient variants and allograft outcomesTNFAIFNGFOXP3CYP3A–PTPROCCDC67LIMS1APOL1

Genes (6): APOL1, CYP3A4, FOXP3, IFNG, LIMS1, TNF
Column: fimmu-13-822353.nxml--Protein
Caption: or in proteins involved in drug metabolism pathways (61–63). These variants are summarized in **Table 2**  Recipient variants and allograft outcomesTNFAIFNGFOXP3CYP3A–PTPROCCDC67LIMS1APOL1

Paper: PMC9012490
